Source: Rummagene, which extracts columns of genes from supplementary tables. Genes are given as human symbols even where the study used another organism, and not in the table's order.

Genes (15): CD9 CD93 MRC1 NT5E ITGA6 VSIG4 CCR2 CD24 CD226 TLR4 CD80 CD40 CD86 FCGR1A TIMD4
Column: fcell-10-948952.nxml--Surface_markers
Caption: expressed on LPMs while CCR2 and CD226 expressed on SPMs (Kim et al., 2016) (**Table 1**)  The phenotypic difference between LPMs and SPMs in steady-state miceCCR2CD9CD11bCD11cCD24CD40CD49fCD64CD73CD80CD86CD93CD102 (ICAM2)CD206CD209bCD226CRIgF4/80MerTKMHC-IITIM4TLR4

Paper: PMC9402905
